Gene lists read by software from the paper's tables and supplementary files (Rummagene). Names were converted to human gene symbols, whatever the organism studied; row order is not kept.

Genes (513): MACC1, NFKBIA, IFNA1, HECTD3, COL3A1, YBX1, UBE2Q1, MAP3K7, RAB1B, RUNX3, PPM1D, PSME3, MMP9, SMAD7, CDC14A, SMAD2, TYMS, RAF1, BMI1, PREX2, MMP2, IL18, ESR1, MITF, NR4A2, WNK4, TRAF2, ABCB1, SERPINA3, KREMEN1, SMARCB1, BRAF, CDX1, FSCN1, VCL, MERTK, IL4, NOB1, IGFBP5, TCF21, ADAR, SMAD4, GPC5, SP7, RBFOX2, CASP8, BAG1, NSUN5, KCNJ2, SPP1, ELAVL1, MAP1A, FOXF2, RICTOR, CRKL, ING5, NTM, FGB, IFI6, EPN2, HECW2, BSG, PHF10, SIRT3, PTGS2, CKAP4, IL2, ROBO1, HNF4A, IL10, CTNND1, GFI1, EDEM1, SELE, BRCA1, AQP3, XIAP, PLCG1, CCNE1, NRN1, LRG1, PIK3C2A, STUB1, GRB2, FOXA2, DRD1, CAPZA1, MTDH, PHLPP1, YWHAG, FOXO1, PFN2, FOXO3, XRCC5, IFNG, TEAD4, SMO, KLF5, ECM1, MAT1A, TP53INP1, ILF3, MMP1, ZEB2, RDX, TFAM, DAP, FBXW7, LAMC2, GDF5, GBP2, KDR, MTHFD1, TCEAL1, MUC1, MGMT, SOD1, MZF1, MAP2K1, RAN, PKM, DNMT1, SERPINB5, TCEAL9, HSPA5, RAD23B, COL4A1, FGA, COL5A2, MAPK1, LRP6, MTA2, ANK2, ZNF24, RCOR1, SIRT1, SIAH2, SLC26A3, SMARCD3, TWIST1, NRP2, EGR1, KEAP1, TSC22D3, PTPN14, CASP3, FGF9, SOX9, CDKN2A, LRRC4, CADM1, NACC1, PPM1A, SDC1, RAB24, PIK3CA, SYNCRIP, BCL11A, DKK3, MCC, PDCD6, MAP1LC3B, FOXN3, MTA3, MYC, BCL2, STAT3, KIF2A, HOXB5, ITPR1, MAF, DKK1, PCLAF, SRSF2, DUSP1, S100PBP, BAX, HMGA1, PIN1, IFI27, STARD10, ATF4, SETD2, CD274, SERPINH1, HSD3B1, CHL1, PDCD4, NOTCH1, SFRP4, SMARCD1, NDRG1, ALB, LRP1, NFIA, AKT1, KRTAP5-9, ITGA5, CCND2, BBC3, BARD1, NR0B1, RAD17, BTRC, TNFRSF11A, STAT5B, KLF4, SNCA, SCRIB, MXD1, ROCK1, HGS, CDK4, NFIB, TFPI, CDH1, FOXO4, EIF3A, VEGFA, ICAM1, ADAM17, FMNL3, PTP4A3, REL, ETS1, PTPA, SEC24D, ATP7A, CFTR, HNRNPA3, NOTCH2, PPP2CB, IRS1, MCL1, MYH2, AANAT, DPYD, SOX4, FOXJ2, MECP2, UBE2A, TRIM68, PAX6, IDO1, KLF9, FOXJ3, E2F1, GCLC, FRAT1, SYK, MDM2, FXN, TLR3, BIRC5, DR1, RGS5, PTK2, BCL2L11, BTG3, CNN3, EZH2, CREB1, PFN1, PTPRN2, IRF1, PROS1, SLC7A5, RB1, FOXA1, BCL2L1, MSH3, GAB1, CD9, ARHGEF19, COXFA4, MTSS1, IKBKB, HTR3E, HMGB1, SRCIN1, BAAT, TLE1, SLC39A8, L1CAM, GNG13, FGF8, PAK1, ID4, HOXB3, MDM4, CUL5, MT1X, THBS1, SKP2, ATF3, BMF, TRIM8, ARPC5L, CCNF, PDK4, PTP4A1, BCL2L2, EEF1A2, SPARC, BMPR2, GDA, IGF1R, PRDX2, MYADM, HOXA10, PMAIP1, KPNA4, TRAPPC2B, ZEB1, CYP19A1, LMTK1, ADCY6, DAPK2, ERBB2, RECK, SCO2, TIMP1, FCER1G, YY1, AR, FMN2, SP1, PPP2R1B, GCLM, PBX3, PARP1, CNR2, RELA, LOX, SIRT2, STAG2, CYC1, PRKCD, ATP4A, CDH2, SPDEF, CNOT8, SNAI1, IGF2, HELLS, SOD2, CISH, HSPB2, TCEAL7, FANCA, ATM, ATF1, ZFAND4, KMT5A, CNR1, PSMD10, FLOT1, RUNX2, ZBTB18, HNRNPA1, IDH2, TLR7, CDKN1B, S100B, PDGFRB, TRIM29, CCL2, SRSF1, GSK3B, PLA2G4B, CCND1, NOX4, NTRK3, BDNF, GJA1, PLAUR, HIF1A, TP53, CLOCK, PIK3R1, BMPR1A, FBN1, PCDH8, TYR, RAP2A, LAMTOR5, NOVA1, GLI1, KRAS, CBX7, CYLD, CCND3, RASA1, FGFR1, ANG, SOX17, PLD1, SSX2IP, PIK3R3, NGFR, PLK1, NLK, RASGRP3, CHEK2, COL4A2, DLL4, ARF4, TERT, PIK3CG, NFIL3, VDAC1, BID, PKLR, TET2, ULBP2, CDKN1A, HMGA2, FGF21, NFE2L2, GCM1, ZFPM1, DACH1, APOB, TGFB2, UBE2F, MEIS1, DOHH, CD82, PDE4B, ARRDC3, TGFB1, RBMXL1, POMC, DYRK1A, CDK9, ITGB1, CDK3, E2F3, MTFR1, HPSE, AGO1, IKBKE, FGF1, UGT2B17, IRS2, HDAC1, PTEN, FOXC1, AZIN1, TIAM1, SIAH1, SATB2, MTA1, NRP1, BTK, FGF20, DAAM2, ITGAV, TP53BP1, DAB2IP, PRDX1, XRCC2, EGFR, COL10A1, ARHGAP5, ELF2, RARG, ABCC1, CD40, PDIA3, AXIN2, NOS3, AKAP12, MET, FHIT, JARID2, RNF183, TAB3, SOCS6, TNC, EZR, SNAI2, ATF6, NES, BLVRB, FOXM1, CXCR4, PIK3CD, DICER1, TBC1D9, ANLN, PRKAR1A, ILF2, FOS, CREB5, TFF2, GRM4, FGG, RSU1, FASN, NECTIN1, ITGB3, UQCRFS1, CDK6, PTPN6, UVRAG, SMR3B, ST6GAL1, FZD5, TUG1, MYB, POU5F1, BMAL1
Column: Table_3.XLSX-Lung_cancer-Unnamed_2
Caption: cancers for this study. Hence, the number of circRNA–miRNA and miRNA–mRNA interactions were reduced (**Supplementary Table 3**)  Click here for additional data file

Genes (637): MASTL, PTCH1, BCL6, LIN7C, VDAC1, IL4, LAT2, MYD88, LCLAT1, PPM1F, DOCK1, NOB1, SMO, RAI14, SLC39A10, ETS1, MSI2, SNCA, MAFB, NKX3-1, FGFR1, INTS6, WBP1L, JADE1, ATM, SAP30L, LRP6, ICAM1, NOVA1, CCDC82, TP53, PLXND1, CUL4B, ZBTB2, CKAP4, SKP2, TTF1, E2F3, CEP83, CDS1, ARMC2, DET1, MITF, TAB3, CAMTA1, MEF2A, HSPB2, IL17A, IRS2, EGR1, TLE1, SMAD4, RCN2, MDM2, ECM1, SMARCA4, FOXM1, IL13RA1, LNX2, DHX40, MAPK1, PIN1, TRIM68, PKIA, PSMG1, RAB23, PIK3CG, ANKFY1, SDCBP, DPP7, C3orf18, TWIST1, HRAS, ZNF365, WWP1, MRPS27, RAPGEF2, LY6K, FAM199X, BCL2L1, MTNAP1, DIPK2A, FAM135A, PTTG1, SEL1L, NFIL3, SCAMP1, BMPR1A, CCNE1, DSG2, SETD2, CCNF, CBFB, MYLK, NRIP1, KLF4, CHD9, KRAS, ETNK2, WNK1, STAT5A, PTN, UVRAG, MAP3K8, MAP3K7, TRAF2, PLS1, MXI1, NPAS4, MBNL3, LIN28A, ROCK1, IL2, MSH3, GCLC, CDK5RAP3, MMP1, ARL10, FHIT, FSCN1, MLH1, PALD1, HMGA2, RAB3B, MSH2, CHUK, LRIF1, UBE2J1, CBR4, TXNRD1, TXNDC12, TET2, MRPL18, PIK3R3, MCM8, SACM1L, DCAF7, SNX24, MEIS1, DNAJB1, FGF7, SH3PXD2A, RNF123, SNAI2, FLI1, POLE4, HOXB5, CCNT1, CD274, ANK2, PATJ, IRS1, MMP16, TERT, SERPINB5, PPM1B, PTBP2, E2F2, RHEB, NFATC2IP, KDM3A, MTARC1, JARID2, IL10, KRCC1, IFNA1, MUC1, ITGAV, MSI1, TBCA, ATP6V1C1, VPS35L, HDGF, RHOA, MYO1D, RECK, HOMEZ, EHD1, OIP5, HDAC6, EDN1, ATG3, IFIT2, PAPOLA, FOXO1, CD68, NFIX, RAB34, TSHZ3, FN1, SLC35F2, FASLG, PTK2, CYP51A1, HNRNPA1, CTLA4, RBAK, ACTC1, CARD11, MYBL1, CUX1, TSPAN14, MAP3K14, PCDH9, ANAPC16, KBTBD2, IRAK1, ZNF714, GNA13, ZNF254, MSH6, CKAP5, NFKB1, MAPK13, TM6SF1, ATP6AP2, NR1H3, PIK3CD, POLE3, DNAJC19, MAP3K2, TFAM, DAB2IP, CCNE2, AMIGO2, ZNF28, PODXL, TRPS1, ILF2, SLC7A5, VAMP3, OLR1, STMN1, UBQLN1, ZNF611, HSDL1, CDKN1A, MATR3, UPF2, LPL, PICALM, CDC25A, KLHL5, ILF3, MECP2, ZNF431, KMT5A, HBP1, PPP5C, PRDM1, KLF9, SOX6, PFN2, EGF, FOS, CDC14A, TAL1, NARS1, FZD5, SOCS6, TSPAN3, CCND2, ARL5B, SRSF2, WDFY1, FAM177A1, ABCC1, ITGA5, SLC33A1, MGMT, HNF4A, SECISBP2L, SNAP29, SOX4, GCM1, NLRP3, IL6, XRCC2, MYO10, UQCRFS1, NFIA, NAMPT, FGF8, MTHFD1, PCLAF, GPM6B, FGF20, SHANK2, PSIP1, IGF1R, ZNF83, CCND3, KRT80, YWHAZ, PPP2R1B, MYL9, PKN2, TOX, CXCL8, SYPL1, JCHAIN, APC, CARHSP1, FMNL2, AGTR1, PAK1, HAX1, PRKCI, GOLT1B, CASP3, DAP, RAC1, PAK5, ZEB2, TCF12, PIK3CA, FGF1, SPARC, MMP9, ARTN, INPP5F, MARF1, FBXW7, BAX, SCO2, NOTCH1, SMAD3, UBTD2, ARL15, HIVEP2, E2F1, PPP2CB, NACC1, SMAD7, TMT1A, ZBTB18, STAT3, BMP2K, CDC42, NT5E, SMAD5, ARL6IP5, BRAF, ZNF493, IFNGR1, PPL, SFRP4, VHL, ARF4, SECISBP2, MSMO1, EFEMP1, IKBKE, TBC1D14, ZNF561, STAT1, BTRC, CUL5, PREX2, TNFRSF10A, CCL3, SRSF1, GDF5, PAX6, MYO1E, SP3, ABCG2, ZFPM1, HSD17B12, RAB6D, XIAP, BMPR2, CYB5A, ERBB2, CFTR, THRB, ITGB1, PAK2, PALS1, RHOB, FOXA1, RPTOR, CREB1, EXOSC2, EDEM3, TOMM20, SLC30A1, SATB2, PRAF2, KIF2A, RBFOX2, SYNE2, FADS1, FANCA, BET1, KEAP1, RNF183, SLC25A40, VASP, NTRK3, PDLIM5, RELA, FYRD1, FAM91A1, SERPINA3, ERMP1, SPI1, IDH2, SIRT1, ACTR2, LAMTOR5, HAL, CNOT8, WNT1, AGO1, FAM162A, SIRT2, CSF1R, PTEN, NRP2, GRB2, HERC4, TNFRSF11A, LDOC1, DCUN1D2, PHLPP1, PSME3, SEMA3A, IGF2, PRKCD, MYB, TRIM32, ADGRL4, CYP19A1, EGR2, JUN, PELI1, CDC40, DOCK4, ITGB3, UBE2A, ING5, IKBKB, NFKBIA, GSK3B, PTPA, SOCS1, IKBIP, CREBRF, TUSC2, EPB41L3, SAMHD1, UFL1, MOSPD2, RGS5, ANLN, TP53INP1, ANXA2, GPC1, CYC1, TRIP13, MAP1A, PRKAR1A, RUNX2, TBC1D8B, IGFBP5, FAR1, MACC1, ITK, CIAPIN1, IL3, CHEK1, CXCL2, APAF1, FGF2, MORC3, CCN1, ARFIP1, PER1, LMO2, CLDN1, VEGFA, SH3BP4, CD40, EZR, IRAK3, TLE4, ARPC3, FADD, SKI, SPRY1, MEF2C, WEE1, CDK6, CDC27, PTPRJ, MAF, NSD3, NF1, TRAM1, CDK9, MCL1, LRP1, BCAT1, MYC, ADAM17, GCLM, TERF1, FLT1, ABCB1, GCSAM, NRP1, AQP3, SOCS3, SMAD2, YY1, CSNK2A2, ZIC3, SMARCD1, RAB6A, LCORL, SERTAD2, WWC1, PDCD6, MAPK14, ZHX2, CAPZA1, CD226, SSX2IP, LIF, CHAF1A, SMAD1, BMI1, GCFC2, DOHH, LRRC59, RAB12, DAPK2, CDH2, MMP2, ATF6, AGO4, RCOR1, CNN3, VPS18, L1CAM, BCL2, EGFR, PEA15, KRTAP5-9, CDK2, CCND1, INPP5D, CYP2U1, SH3GL2, POLR3G, AKAP12, REL, RAF1, ARID2, TRAK1, ZNF248, TAB2, LPAR1, CPT1A, MET, MPZL1, BRPF3, NOS3, ECT2, RAB5C, SP1, RAPH1, GLI1, RHOT1, CAB39, PKM, HOXB3, AANAT, PLA2G4B, PHF14, TYMS, HIF1A, GABARAPL1, CD82, ZEB1, XRCC5, IFI27, BIRC7, SELE, RAB27B, NR5A2, PBRM1, SLC2A4, TCEAL1, RAD51, BCL11A, MTA1, BACH1, FOXO3, SCARB1, CTNNB1, TERF2IP, CARM1, RAB11FIP2, PHC2, ARHGEF19, CEP41, PDE3A, CEBPB, ZNF236, VEZF1, GATM, IFT38, IL17RB, PKLR, DKK3, PIK3R1, UBE2Q1, COXFA4, CAPRIN1, MAP3K10, VCAM1, TWF1, CSNK1A1, ARFIP2, KDM6B, TAF5L, TACSTD2, PARP1, ZNF652, GFI1, FBXO8, HELLS, TPD52, PDCD4, HSP90B1
Column: Table_3.XLSX-Breast_cancer-Unnamed_2
Caption: cancers for this study. Hence, the number of circRNA–miRNA and miRNA–mRNA interactions were reduced (**Supplementary Table 3**)  Click here for additional data file

Genes (458): ROBO1, WNK1, HPSE, MSH3, CD274, ITPR1, AP2M1, PREX2, PROP1, NR0B1, SPRY4, LRRC4, CD9, ECM1, CFLAR, SLC7A5, MTOR, ABCB1, UBE2F, MYADM, DAPK2, MAP1A, PLK1, TCEAL1, NFATC2, ATF3, HTR3E, RASA1, PIK3R3, MT1X, ZEB2, SETD2, NOTCH1, ABCC1, PLAUR, GBP2, RCOR1, SYK, REL, SCAI, TFAM, RAD23B, LOX, SERPINF2, PDIA3, CNR1, NES, SCN5A, FASN, ZBTB18, CNN3, ADAR, MUC1, EZH2, RB1, PPM1A, SMAD7, FOXO3, PTPRB, MDM2, MMP9, NRP2, SATB2, LMNB2, DNMT1, NID1, FBXW7, PIK3C2A, STAT5B, FBN1, FN1, ARPC5L, ERCC3, IFI6, THBS1, TPD52, GCLM, RAB1B, SPRED2, MET, CDH2, PDE4B, CDK3, MCL1, IRS1, PLCG1, DKK1, CDK6, DLG5, BMI1, PROS1, NOS3, NOVA1, PFN1, ANK2, TYR, PLD1, AXIN2, BCL2L11, GDF5, CDC42, UGT2B17, TYMS, ADCY6, FMN2, NACC1, MMP1, PTP4A1, PHLPP1, ACVR2B, DAB2IP, PIK3R1, CCND1, ATP6AP2, TIMP1, SNAI2, JAK3, KRAS, SMARCD1, GFI1, RAB9B, UBE2A, TP53BP1, CREB5, ITGA5, MFF, MCM10, RB1CC1, LMTK1, PTPN14, RASSF8, ZFAND4, PERP, UQCRFS1, PIK3CA, PPP2R2A, CUL5, PAX6, LRP1, TRIM33, HNRNPA1, TET2, ARRDC3, GAS1, API5, BDNF, MITF, AZIN1, NRN1, SPDEF, GRM4, TLE1, BCL2L1, TFPI2, HSPB2, FOXF2, JARID2, NRIP1, CCNT1, RAD17, IFI27, VEGFA, KLF9, MYC, BCL2, MACC1, E2F1, BAX, NDRG1, XRCC5, NOX4, SIAH2, LRG1, EYA4, FOSB, SOD2, PPP2R1B, PTX3, MAP1LC3B, KIF20B, SRCIN1, CREB1, FOXA2, MCC, RAF1, BRAF, DAAM2, ATF4, PAK2, TFF2, IRF1, UBE2Q1, ILF3, TWIST1, MAPK1, SERPINE1, TERT, MDM4, FSCN1, FOS, CDH1, HOXD10, ATG5, TNFAIP2, MTA2, NFKBIA, NRP1, FGF21, ZEB1, CNOT8, SEPTIN10, SYNCRIP, NTM, PRKCD, COL10A1, RUNX2, CNR2, RNF183, PRPF38A, GSK3B, CLOCK, HOXB3, FSTL1, BIRC5, DOHH, BRCA1, PRKCB, SIAH1, AKTIP, CASP7, PDK4, SMARCB1, EZR, NECTIN1, CASP3, SMARCD3, FUT4, HECW2, IRS2, COL5A2, XRCC2, MIS12, ADAM17, CRKL, ITGB1, CARD8, KEAP1, MERTK, HNF4A, SMAD4, AKT2, PKLR, TRAF2, TRIM8, INPPL1, SOD1, MBD2, PLPP3, DHFR, ILF2, GRB2, PON1, ALCAM, PAK1, TNC, DPYD, SCO2, SSX2IP, MTA1, PIM1, MAGI2, IGF1R, ITGAV, CCND2, PPM1D, NFIB, TP53, HMGA1, CAPZA1, DPYSL2, VCL, SOX7, FOXM1, HOXA10, TP53INP2, CCNE1, PTPN6, PIK3CD, CCL2, MAD2L1, RAB12, DYRK1A, AGO2, MMP2, HDAC6, PTPRN2, CYC1, CYLD, FGFR1, KLF4, RELA, MAP2K1, KLK10, ITGB3, BIRC7, FLOT1, PDGFB, CXCR4, H3-3A, COL4A2, BCL2L2, PPP1R13L, DACH1, PTGS2, SND1, PRKAR1A, MTSS1, MYH2, TFPI, RARG, TRIM29, PDGFRB, APLN, GLI1, FCER1G, ID4, VDAC1, EXOG, KMT5A, RAP2A, SOX4, NR4A2, YY1, SRSF1, CDKN1B, DIO1, FOXA1, CD47, FGF1, ATF1, TSC22D3, PKM, KRTAP5-9, GPC5, DICER1, PEBP1, SERPINH1, SMO, FXN, CD40, ESR1, CKAP4, FOXJ3, SIRT2, STARD10, PRDX1, GCLC, COXFA4, NOTCH2, PARP1, TCEAL7, BCL11A, RBFOX2, CDKN1A, MAP3K8, MAP2K6, HRH1, SP1, TRAPPC2B, CDC7, ERBB2, PFN2, SOX2, SFRP4, YWHAG, NIT1, HOXB5, RECK, NTRK3, SKP2, BAG1, EDNRA, EGFR, BARD1, SLC26A3, COL4A1, COL3A1, PBX1, ARHGAP5, SPARC, SERPINB5, MECP2, PTK2, TUG1, SNCA, IGF2BP1, ZFPM2, TEAD4, HNRNPA3, POU5F1, CAV1, PIK3CG, HELLS, FGF20, CHEK2, TCEAL9, MAF, ARF4, FMNL3, CDK4, RAC1, SPP1, TRIB1, TNFRSF10D, E2F3, TIAM1, FGF9, BMAL1, NR1H4, FHIT, NCOA6, HIF1A, ING5, NOB1, ATP1B1, PCDH8, PDCD4, RGS5, TP53INP1, MGMT, BLVRB, PLA2G4B, PTEN, SIRT1, RACGAP1, EPN2, MYB, MTDH, DTL, ILK, CADM1, ABCG2, SDC1, FOXO1, ROCK1, ULBP2, ERCC4, PSME3, SP7, AKT1, S100PBP, CHL1, XIAP, PHLPP2, SOX17, BIN3, BMPR2, CFTR
Column: Table_3.XLSX-Pancreatic_cancer-Unnamed_2
Caption: cancers for this study. Hence, the number of circRNA–miRNA and miRNA–mRNA interactions were reduced (**Supplementary Table 3**)  Click here for additional data file

Genes (1705): FZD1, JAK2, B4GALT5, CTNNB1, PPP3CA, MAPK9, S100A8, MTMR3, WNT7A, EPHB2, CFTR, TGFA, TCF7, ADCY6, NCOA3, HSPA8, PRDX2, HMGB2, BECN1, WNT3A, ACSL4, SLC39A8, IL13RA1, PARD6A, SLC40A1, PTPA, KDM3A, COPS5, DVL2, RASSF8, ITGB3, LMTK1, LDLR, PRKAA2, CROT, HLA-F, CYLD, PCLAF, KHSRP, KDM2B, WEE1, LEFTY1, STK4, RNF43, NDRG1, HSF2, BMPR2, S1PR1, GSTM3, SYNPO2, RAF1, PTPRK, OPRM1, TCEAL1, APP, CTNND1, NUAK1, HLA-G, PRDM1, UBASH3B, FZD5, SOX4, VDAC1, KCNQ1, IL24, TUSC3, PPP1CC, SOCS2, MED1, TRIB3, NECTIN1, TM4SF1, PEA15, CASP9, MAPK8, MMP7, DNMT3B, MTCH2, ANGPTL4, IFIT1, NPTX1, CARD10, PKM, CCNF, WDR77, P2RX5, HTR2C, MXD1, JUN, GRIA1, METTL3, BARD1, DRD1, PTPRM, SOST, TGFBR1, TRIM63, PROX1, IGFBP2, BSG, SOX6, GAS2L1, TNFRSF6B, ST14, VCL, CDC25A, WDR37, CAST, BRCA1, CDYL, KRT7, HDAC2, CD34, CCNL1, ZNF395, SUZ12, GNAI2, FGF2, PHF10, STX16, TLE3, NAMPT, PSMD10, ZNF217, SMCHD1, PPP2R5E, AK2, CSRNP3, ID3, NOTCH1, AIFM2, GPD1, GREM1, EGLN2, HMGB1, RBBP4, EIF4E, PTPN9, AACS, NRP2, KLF4, PTBP2, REPS2, CIT, AFTPH, ANK2, CDK10, TXNIP, FZD7, IL3, EMP1, CTBP1, BCL11A, CDH11, B4GALT1, TPI1, ATG4B, HDAC6, SGPL1, KDM5B, PRKN, EED, RAB30, TNF, RAB27A, EEF2K, SOD1, ABCB1, ZFPM1, CCL7, DVL1, HOXB3, ANXA2, ETS1, USP13, AP1S2, NR2F2, SLC2A1, COL16A1, LRP6, LIMK1, DIMT1, PDGFRA, PRKRA, ARC, EFNB1, SATB2, FOXO1, TREM2, CENPF, HCCS, MAP3K11, SRF, NF1, BTG1, TERT, MPPED2, PLAG1, PIK3CG, KDM4A, EFNB2, SH3BGRL, CYP3A4, TYR, AXIN2, GAS1, MYCN, MAP1A, PURA, DDX6, TGFBRAP1, STAG2, HIF1A, IL32, STAT6, NRN1, LRRC4, DVL3, CDCA4, INHBB, COL5A1, AGO1, ANXA11, GPR78, CDKN1B, IGF2BP3, SMAD7, DLC1, RGS16, PTPRU, EGFL7, PDCD4, ENDOU, ANXA7, HELLS, TIMP1, PPARGC1A, FGF9, BNIP3, SIRT1, ILF2, MARCHF5, SEPTIN7, AURKB, CLOCK, NRG1, PLAU, WNT5A, BMPR1A, FOXQ1, CHMP2B, MECOM, CBX7, MX1, RGS2, REL, BGLAP, STARD10, HMGCR, SLC6A6, TLE1, FKBP5, DSC2, GFI1, RAB21, UQCRFS1, TRAF3, PTPN2, NFKBIZ, CD164, GPRC5A, FCGR2B, CCND2, SYCP1, RXRA, CTDSP1, NPNT, TEAD4, PIK3R2, SPI1, NUMB, PUM2, EXPH5, CYP1B1, IRF9, GTF2B, TMEM64, KMT5A, BCL2L1, FASLG, RGS3, UBAP1, PDGFRB, GFRA3, TRAPPC2B, G6PC1, XPA, GABRA3, BMAL1, BCL2L10, UBE2K, NRP1, RSU1, CKAP4, ABCG4, BIRC3, FSCN1, PREX2, MSN, MRE11, TIMP3, SEMA7A, CCNE1, SEMA6A, EID1, FRMD4A, ITGB8, FBXO32, CCNYL1, COL4A2, G3BP2, FKBP1B, SH3PXD2A, KCMF1, FLT3, CTDNEP1, CCL26, ATRX, PIK3CD, RAB9B, TFDP2, ATF3, DEDD, SLC7A11, TSC22D3, IRAK3, STAT5A, PRKD1, MRC1, SAMHD1, CEP20, S100P, TBK1, CCNE2, CDKN2A, XRCC6, IL6R, ZBTB18, NTM, GSTP1, ARHGDIB, FEN1, NAA10, PPP2R5C, ZEB1, ALPL, CCR6, TMEM184B, FZD2, SNCG, G6PC3, UNG, MSH3, L1CAM, IL1B, PDCD10, TNK2, GRM7, JAK1, BTBD3, GDAP1, SOX9, NDST1, FNDC3B, MYC, TSC1, CDK6, GRIA2, LPIN1, NRAS, S100A1, FOXJ2, IRF1, MSI1, AQP3, MIF, GYS1, SACK1F, TET2, ERBB3, MYD88, XRCC5, HDAC5, MMP10, SNX30, MBD6, ALOX12, MEOX2, ATAT1, TWF1, KHDRBS1, UBQLN1, RASSF1, DUSP5, TAB3, TGFB1, FLOT1, DMAC2L, ARPC5, SMAD5, CRYBG1, UBE2A, POLR1H, JAG1, RIN2, PRDX6, MMP8, AKT1, SP7, RELA, TOM1L1, PKP4, PRKAA1, PTMS, CRIP2, GABARAPL1, PAX3, GLI2, DDX3X, DDB2, SPRY2, SLC7A5, FANCG, MICA, SLC8A1, NFE2L2, ATP8A1, DHFR, UBC, RMND5A, HIVEP1, MAPK1, PLCG1, PDS5B, SMURF1, INPPL1, DAPK1, PRKCE, ATG4D, PPM1F, RB1, SLC45A3, PRKCB, PPP2R2D, BMF, PKD1, RAP2A, MYO10, CD40, TCEAL7, HDAC1, CD4, CXCR2, AGPAT2, PDE8A, ULBP2, MAGEA3, CD274, MTHFR, TP53I11, SOX2, PDPN, MTA1, ERBIN, TSPAN3, PLD2, CRISP2, UBAP2, NKD1, ADAM15, CDC42, PPARG, MSC, KIT, PROP1, LAMC1, IRF7, AXL, PSAP, ERGIC3, PGR, LDHB, CCN2, VSIR, NFIL3, IL18, IFNG, CHL1, HNRNPA2B1, ZFPM2, CBL, KIF1B, HDAC9, HSD17B1, CDK13, ERBB4, IL4, BCL2L2, SPHK1, NCAM1, ERP29, BMP7, FN1, STAT1, REV1, MZB1, FOXO4, MAT1A, KRAS, P4HB, MET, TCF4, M6PR, PHACTR4, MTHFD1, PIEZO1, MYH2, ROCK2, HECTD1, FOXO3, CORO2B, AP3M2, TRADD, SPAG5, HMGN2, CAPZA1, MOSPD1, PCBP1, EIF3A, RRM2, ITPR1, PTK2, SMAD3, MNX1, MFN2, RGS17, CLIC4, MARCKSL1, YAP1, ABRA, FLOT2, RCAN1, PLAC8, MYLK, ATP1A2, CEBPB, ZYX, UBL3, DLX5, PER2, TAP1, ZMPSTE24, FOXN3, ILK, VDR, SLC1A1, HSP90AA1, PRKAB1, XRCC2, HDGF, RAB6B, DEK, HNRNPA3, IL2, PHLDA1, OLFM4, ALPK2, MFF, GAPDH, RDH10, ST8SIA4, RCOR1, ZBTB10, CLCN3, BLCAP, MYCBP, ARHGEF19, TAB2, GADD45A, FRZB, HADHB, CLASP2, RAP1A, SUCLG2, RARA, APC, HOXA10, HNRNPD, IGFBP5, FOXM1, PLK1, UGT2B17, PDLIM5, TAGLN2, UBR5, GRB2, MBNL2, ITGA6, CEBPA, ALDOA, NFYB, SREBF2, AKAP12, TNFSF13B, TRIM8, WNK1, CHRM1, FOXF2, GEMIN2, PER1, SRGAP1, SCARB1, LGALS1, FGFR1, CREB1, SYNCRIP, DIXDC1, EDNRA, BMI1, OSTF1, TYMS, CAMK2D, NFATC3, KDM5C, MCM2, CORO1A, PINK1, KLF13, WASF3, ZNF148, MCC, FKBP4, PAPPA, SMARCD3, XPO6, AMFR, TFAM, INSIG1, INPP4B, CAPNS1, RNF169, SAV1, MCM10, CDK19, KCNJ10, SRC, PTHLH, PABPC1, PEBP1, POU4F2, HOXA9, CYP11B2, SPIN1, CDC25C, SDC1, RRAS2, GLS, CDK9, ING5, ACTR8, TMED7, TGFBR2, DHCR24, KLF11, TP53BP2, PDIA3, DPYSL2, NTRK3, FOXJ3, PDE4B, CDH1, PTPN11, FUT4, HIF3A, SNAP25, FGFRL1, CALU, ARHGAP10, TNPO1, UBE2Q1, CDK3, AHR, PLK2, PIK3R3, CASC3, TFAP2A, CDC27, TNFRSF11A, SEMA4C, MAP3K7, E2F3, HEBP2, ZAP70, DCBLD2, TJP1, DLK1, SPARC, PITX3, PPM1A, MAP2K7, CA2, TTK, NEDD9, TAB1, ANKRD13A, ENG, SART3, CUL5, TET1, BCL9, CNOT8, SEH1L, FAM3A, AMD1, CNN3, MGMT, TOP1, CDX2, FAM117B, CYBB, CCNA2, BTG2, UCP2, ZBTB2, RGS5, FANCA, CAB39, ADGRA2, SWAP70, MT-CO2, GPC3, EDEM1, RAB24, DAZAP2, JPH2, PRKCD, RAD17, DAPK2, GRIA3, HFE, NEK6, MAOA, OSBPL8, PTK2B, TRIM24, RAB5A, ZNF608, FRAT1, FTL, MUC2, SOX5, TCF7L1, BAP1, BRAF, KEAP1, MAGEA2, ELOVL5, MAPK11, UBA2, PTGER2, RYR3, TP53I3, PIK3CA, HNF4G, TG, TOM1, PROS1, COL1A1, MCM4, USP48, ATR, BCL6, SHMT2, AGTR1, STAT4, PDE3A, CTBP2, NOTCH2, MXI1, BRD3, BAG1, MEIS1, TXNRD2, POU2F1, JUND, IL17A, NCAN, FOXG1, TRPS1, GCM1, CD44, IMPDH2, ZNRD2, KDR, SOCS1, ABCC2, UBE2I, ATG4C, TBC1D9, PRKCA, CHUK, PLD1, SRR, RAPH1, LCN2, ID1, TGIF2, FUT8, CLDN10, APMAP, PTBP1, YWHAZ, FOSL1, PTPRJ, VEGFC, MAX, GPC4, EIF2S3, CDK8, USP47, RAVER2, IQGAP2, ACTB, CNDP2, DGKZ, EN2, ERBB2, MYO1B, VMP1, EGR2, ADAM17, MAP3K8, NFATC2IP, RASGRF1, CPT1A, ACVR1C, CPEB1, EEF1A2, FOXA1, LRP5, ZFAND4, CDKN2C, DAB2IP, CCN5, SKAP2, ANK3, HDAC8, BCL2L11, MALT1, NCSTN, PPP2CB, NKRF, CCNG2, MEN1, NCOA1, DUSP2, PKLR, MTDH, EMP3, EPHA5, MYB, NR3C2, LPAR1, FBN1, MYO6, SRSF1, HCN2, CXCL12, POU3F2, IL6, MTOR, TNFSF11, EPAS1, CDH2, LIN28B, CCL22, PIK3C2A, NOVA1, KLB, IDH2, ATG5, THRB, GPC1, CCL2, GJA1, CYP2C8, PCDH8, ELOVL6, TRIM29, NANOG, MID1, GAP43, ZNF763, GSK3B, HSPA4L, ABCC1, ZEB2, EHD2, PTPRF, PSMD2, GAB2, MACC1, MAPK7, TPD52L2, ILF3, CX3CL1, PAX7, CDKN1C, ANG, LIF, HRAS, GLI1, ARHGAP19, GAB1, AKT3, THBS1, RAB23, LRP1, KRT10, ITGA5, DKK1, RECK, HOXA1, KIF2A, CX3CR1, CDKN2B, MAPK3, KLHL20, ROR2, ESRRA, SMAD2, JARID2, MAZ, UHRF1, KIF23, CARD11, ITCH, REST, ESRRG, UVRAG, SERPINE1, SGMS1, CYP2B6, SDC4, RUNX2, SLC16A1, TCF12, DICER1, COXFA4, PPP1R10, CXCR4, NIPBL, ATF4, OSBPL6, CRKL, MAP3K5, SERTAD2, BRMS1, WIF1, CREBL2, HK2, MT1F, EP300, CAV1, KRT18, ACTR1A, NT5C3A, PPM1K, ABCB11, DNMT3A, KIF5B, TAC1, ABLIM3, CBLL1, ABLIM1, OTUD7B, NEO1, PHB1, CASP8AP2, NUMBL, GATA6, CHEK2, SLC6A4, RAN, EFNA3, MITF, CD38, CDKN1A, PIM1, IGF2BP2, ABCA1, NUP214, TERF2, FYN, AIFM3, TFCP2, AURKA, CREBBP, VAMP3, NFKB1, RPS6KB1, TP53BP1, LTF, SRCIN1, SMYD3, NR2C2, AKR1C2, VIM, SNIP1, SENP1, SSX2IP, ENTPD4, FOXP1, LIFR, H2AX, BTRC, MAP2K1, RAD51, LRRK2, FBXW7, LDLRAP1, NODAL, TACC1, CXCL10, DAP, HMX1, RET, RAB10, FUNDC2, IL23R, SNCA, TGFB2, KCNH1, MPHOSPH9, ITGB1, PPP1R13L, PBRM1, KLF6, SLC26A3, FOSL2, NOS3, CARM1, EYA4, TFRC, SFRP4, RCBTB1, SMAD6, PDIA6, THBS2, MMP9, EI24, ADAR, NOMO1, PTEN, AANAT, RNF183, PIK3R1, TACC3, MAGT1, ABL1, DGUOK, FOXC1, CAPN6, DOHH, MCM3, FAIM, SIRT3, CACNB3, PTP4A1, PHPT1, SIGLEC1, CCN1, TRIM11, GALNT10, SEMA4D, ACLY, TRAF2, LGALS9, VEGFA, STK3, BDNF, MUC1, THRA, HNF1B, QKI, MMP2, P2RX7, HGF, TBX19, THSD7A, ADAM9, PIAS3, MMP14, MYT1, MDM2, GOLT1A, TIAM1, IGFBP3, TRIM2, ASAP1, SIAH1, RHOH, IGF1R, RREB1, NGFR, EGLN3, WNT4, SERINC3, DAB2, ATP2A2, PAK4, PLCE1, BAG3, CALR, CBX1, PRDX3, PLA2G4B, PPARA, HSPA1B, MNT, RFFL, LEFTY2, CDH5, CCNJ, ING4, REPIN1, IARS1, MDM4, EGR1, KCNN4, ITGB4, ARHGAP5, CASP14, LATS2, EZH2, TNKS2, ARRB2, ZNF317, DPYD, AMOT, AMOTL1, IMPA1, VHL, NFKB2, CREB3L2, PRRX1, PARD3, PEG10, TBPL1, PRKCZ, BIRC2, CAMTA1, SH3GL2, PRMT5, TFF1, NOTCH4, HMGB3, SOS1, CAPN5, FOXE1, IBSP, BMP6, FGFR3, SLAIN1, PTPN22, IGF2, HAT1, MAP4K4, RUNX1, ALDH1A1, SFRP1, HOXD3, MAF, WDR4, GLI3, H3-3B, RAB22A, KCNC1, ATP11C, IKBKB, NR0B2, RDX, NOTCH3, FERMT2, CREB5, PLXNB1, RAP1B, CYC1, FABP4, NEDD4L, CD151, PTCH1, TUSC2, SERP1, REG4, CALD1, ARHGEF3, KSR1, SP4, CPEB4, GLOD4, LDHA, RHOG, SIRT6, CDK1, NT5E, YBX1, MAP3K1, MAT2A, LAMTOR5, IRF2, ATG4A, PPM1E, CPEB2, DR1, TJP2, PTGS2, FSTL1, SLC6A8, SMO, CYP19A1, GPD1L, PRKCH, RYK, STAT5B, ST7L, GRN, GABBR2, HNF4A, IGF2BP1, ACSL1, ICAM1, MYH1, ARF4, RAD23B, DENND6A, DTNB, ADIPOR2, APOA5, FURIN, BBC3, XIAP, TP63, GPNMB, ARL5A, MMP16, PMAIP1, LAMP1, PCBP2, TAX1BP1, MYORG, YY1, RASAL2, JAK3, ADAM12, DDAH1, ERCC2, SUFU, MLEC, PAK2, NLK, RB1CC1, RHOC, TP53INP1, MT2A, FGF8, TNFAIP1, GATA2, BCAR1, DND1, IL10RA, BTG3, AKT2, HPGD, RALA, LMNA, HIP1R, ZNF350, SNAI2, CAB39L, NR5A2, EGFR, POLD3, INPP5A, SET, ARNT, VAC14, LASP1, MUC4, CTDSPL, HOXB5, WT1, CREBRF, CCNG1, FGF21, BMPR1B, BANF1, IFIT2, COL4A1, RASSF6, CCND3, CCL4, HAS2, TFPI, ATG12, LEF1, POLD1, PTBP3, SPDEF, MAPK14, CDK4, NOX4, WNT1, KLF12, CD82, IGF1, ATP8A2, MMP1, MYH4, FOS, ATP6V0E1, COMMD1, LZTS1, NLRC5, TSEN15, CNR1, SGMS2, MBD2, HMOX1, PON1, MMP13, SIX1, AREG, VCAN, MTSS1, PDK4, MAGEA12, SIRT2, APAF1, SKP2, MEF2D, MAP2K4, DUSP4, CCL3, PLIN2, ELMO2, ATG7, VKORC1, HRG, SLC9A1, GOLPH3, AR, CCND1, FGF7, SURF4, ATF1, MIB1, ROR1, PDCD6, SFPQ, PNP, ANLN, TP53RK, POR, MAGEA6, SMAD4, DMTF1, DDX5, MAPT, GSR, MAP3K14, TRIB1, TP53, YES1, TXN2, LPL, MEIS2, SNAI1, SLC25A5, TFPI2, SPRED2, MN1, GPX2, SRGAP2, IFNB1, SP3, MCL1, BAX, GALNT7, RGS4, FGB, PTPRD, CDC14A, CADM1, FASN, GNG13, TMPRSS3, ESR1, KCNMA1, RBMXL1, MAGI2, PSME3, CPNE3, PPM1D, ARHGEF2, CAMK4, HMGA1, CD24, PRAP1, WNT2B, RERE, E2F5, ABCE1, RLIG1, MTA2, CUL2, PTTG1, FOXP3, SMOX, TNFAIP3, PRKACB, SH2B1, PIM3, TIMP2, MYADM, CCNT1, HES1, ALK, BIRC5, SHC1, CLIP4, UBD, BTK, EZR, SCO2, POMC, MMP3, SOD2, SALL4, CPD, EREG, FGG, IL11, IFITM5, SREBF1, GDNF, RNF2, PIN1, TGFBR3, BCL2L12, KAT2B, E2F6, SLC7A1, FAS, NR4A2, BCL2, REV3L, PHACTR2, ROCK1, HAND2, CACNA1C, NOD2, E2F1, MAP1LC3B, PCNA, HMGA2, NRIP1, CASP3, RASSF5, ROS1, PTAR1, NTRK2, VAMP2, RAB14, RAB1B, FGA, IRS2, DKK3, ONECUT2, KLF3, SIRT7, ALDH5A1, ALOX15, ZDHHC9, CHEK1, PAX6, RAB15, STAT3, CCL5, GMNN, SMAD1, ADAM10, FOXA2, PSPH, HDAC4, NFATC1, FAF1, HTR1B, CAMK2G, CDK2, TSPYL2, PFN1, RBP2, IRS1, HPRT1, PLEK2, SOCS3, KPNA4, DSTYK, OXTR, SERPINB5, PHLPP1, RAB40B, ELK3, PIK3C2B, HIPK2, CASK, MECP2, PBX3, MAT2B, DOCK9, ABCB9, PRPF31, NOB1, STIM1, CISH, CNR2, ASF1B, TMEM92, TOB2, NSUN5, KLF2, RBPJ, FGF11, ESR2, SRSF2, NFYC, YWHAG, EIF4EBP1, COL1A2, ATM, PHLPP2, PAM, PTPN1, CPPED1, PRDM16, STX1A, CHGA, NET1, ERG, SP1, E2F2, IRF4, RASSF2, MST1, RAB11FIP1, CYP7A1, MYH10, RAD52, SLCO1B1, TNFSF10, PAK1, MARCKS, MYBL2, MAFB, RORC, IRF5, POU5F1, NR1I2, FOXL2, IL1A, GSE1, GATA3, RAB5B, GOLM1, ACVR1, GIT1, USP28, FZD4, OSR1, NR4A1, CYP2C9, ATF6, TGIF1, MAP3K9, ARRDC3, RUNX3, NFIA, NDRG2, IGF2R, ACAA2, TWIST2, TRPM3, CALN1, CASR, VEZT, HPSE, DUSP6, NES, FHIT, STC2, LIN28A, RELN, CHD9, DDIT3, NFAT5, TWIST1, CSF1R, RBPMS, CNST, ABCG2, LAMP2, RHOA, DNMT1, MT1M, ADORA2B, SSRP1, RAC1, ATP6AP2, BACE1, MAP2K3, TRIB2, FGFR2, NLN, NR3C1, ELF2, SOCS6, TET3, SIGMAR1, STMN1, EFCAB6, HMBOX1, MDGA1, SASH1, CASP8, SMARCD1, CCBE1, IL7, GPR55, IQGAP1, ACVR1B, DDIT4, SGK1, XBP1, SYT1, COL4A4, AIP, SPAG9, TGFBI, PFN2, FXN, HOXA3, DKK2, ZFP36, CDK16, DOCK3, PGGT1B, TRIM27, RASGRP3, MFAP4, TLR2, MID1IP1, EVI5, ACVR2B, CDKN2D, GNAI3, DYRK2, RARG, CXCL8, ELAVL4, KCNH2, CYP8B1, SDHD, GDF5, MEF2C, SATB1, TP73, WNT10A, PDK1, KLF5, COL3A1, P4HA1, CRIM1, CDC6, HCN4, ISCU, NPC1, HOXB4, RRAS, ARL2, ACHE, RICTOR, SERPINA3, ID2, MTPN
Column: Table_3.XLSX-Thyroid_cancer-Unnamed_2
Caption: cancers for this study. Hence, the number of circRNA–miRNA and miRNA–mRNA interactions were reduced (**Supplementary Table 3**)  Click here for additional data file

Genes (357): SETD2, DIP2C, JPT1, RBM33, PI4K2A, FER, ARHGEF4, RBM5, LRPPRC, STRN3, DOCK1, INTS2, ETFA, FAM169A, PRELID2, METTL8, CTTN, TBCD, RAB3GAP1, ZBTB35, KDM1A, KHDRBS1, AP1G1, SLC2A9, EHBP1, MKLN1, ANKRD11, EIF3H, ANKAR, XPO6, ATAD2B, MTR, KDM1B, CTBP2, UBE4B, WDR37, PRDM4, VPS13C, SPC24, CCSER2, RIMS1, DNA2, ELP3, ZNF707, DENND1B, CCNB1, EEF1AKMT1, RNF13, PARN, IKBKB, GRHPR, ZNF81, UGGT2, HGS, MATR3, DPP8, NEIL3, MMP28, PDK1, DNAJC6, PSMB5, ABCD3, DENND2B, PHKB, PDHX, NCOA6, COP1, GALK2, NEK9, FGD4, TANC1, SARS2, TXNRD3, NUP205, FCHSD2, CLIP1, SEC31A, SP3, UBA2, ARNT, UIMC1, HIF1A, MCM10, NLK, STAG1, ZBTB46, MORC3, NAPG, MDM2, PSEN1, EPB41, LARP4B, AFF1, LRCH3, PICALM, MMD, VPS13A, SELENOI, SEC11A, ITGAL, SCAF11, TTC7A, STK39, TRUB1, ILF2, LAMA3, BANP, MAP3K4, TMED2, CDC42, SMARCA4, AFG3L2, SLC25A32, ASH1L, IQGAP1, IFI30, SRCAP, HPS4, MGAT5, BTBD7, TMEM181, GSAP, EPS15, NARS1, VIRMA, ERI3, ZMYND11, ATF7IP, ZNF451, SPATA6, TBC1D14, DTL, CDK17, SIPA1L1, YAF2, YPEL2, KPNA5, SMC4, PSME3, RBM39, CNN2, ZNF394, EIF4ENIF1, ATAD2, SNX11, TMOD2, ERCC6L2, MYO19, LARP4, CARHSP1, PKN2, MAN2A1, RBM27, ING5, ATP2B4, MVP, TUBG1, LDLR, PITRM1, APPL1, ZMYM4, TUT4, ORC4, AFF4, SUZ12, GTF2F2, SLC9A6, RAD54L2, NSD2, GNB1, PKM, SSH2, TRAPPC6B, PAK1, FAM13B, ARHGAP10, RPS6KC1, CDK8, ODR4, NFX1, ADARB1, TRDMT1, EARS2, MTX2, GNAQ, PIK3C3, SLC37A3, EVI5, DEK, AGTPBP1, ACAP2, BAZ1A, ATXN10, RAB2A, RSF1, DROSHA, FOXK2, USP3, TUBB2A, ATG7, PMM1, PRIM2, KDM4B, CNOT1, TMEM245, RHOT1, TPM4, RANBP9, GATAD2A, SRBD1, CIRBP, IQSEC1, FBXO7, VAPA, TTC27, HNRNPA2B1, UBE2Q2, CEP70, DDX21, HERC4, ARHGEF28, EZH2, NFKB1, ELF2, RUFY2, COL5A1, SLMAP, MTHFD2L, SLC8A1, CHD6, CCT2, NDUFS4, NCKAP1, EZR, SEC22A, SLC25A26, MACROH2A1, AJAP1, PCCA, ZCCHC17, NUP153, RASA2, FGGY, ME1, SEMA4B, ARHGAP35, CLNS1A, RABGEF1, FTO, TDRD3, TFAP4, CDK14, ZEB1, STAM, CAMLG, ITCH, KDM8, MRPL47, ADCY9, SLC30A7, CHEK2, PEX6, ZFC3H1, FNDC3B, ERCC6, FXR1, BARD1, BRWD1, PALS1, NOL12, DNM2, CUL3, ITGB6, CDCA7, TMEFF1, FBXW8, PTK2, GLI3, TAOK1, LRBA, GLIS3, KIF5B, MGAT2, EPB41L5, MIA2, SNX29, SEC61A1, MALT1, AHNAK, FAM228B, DCUN1D4, ZNF608, SLC22A3, AMBRA1, CEP85, MIGA1, CRKL, AFAP1, RAB18, FKBP5, CD44, COL1A1, UBR2, PPP6R3, TIAL1, AKR1E2, RPRD1B, INPP4B, MAPKAP1, SCAPER, GMIP, UBQLN1, GTF2I, LAMA5, NDE1, MAP3K5, CDC42SE2, GLB1, AMFR, CUX1, VPS13D, DHTKD1, YY1AP1, CCDC91, TRIO, MGA, MAP2K4, MTDH, TMTC3, OSBPL10, EEFSEC, UBR1, CBLC, MSH3, KIF20B, CLIP4, SNX25, PIP5K1A, BMPR2, CCZ1B, ZFY, CPNE1, NAXD, NBAS, PPHLN1, SANBR, MSANTD3, KRABD5, BICRAL, LSM14A, PLEKHM3, PTGR1, TEX2, USP4, KANSL1, PGPEP1, FOXP1
Column: Table_2.XLSX-HNSCC-symbol
Caption: into different types such as exonic, intronic, intergenic, intragenic, sense overlapping, and antisense circRNAs (**Supplementary Table 2**)  Click here for additional data file

Genes (83): FAM114A2, ELOC, SLC35D4, ACAP3, EPHB2, RBBP4, CLDN4, RHBDD1, DROSHA, MFN2, DMBT1, SIPA1L2, RASA3, CACNA1E, PXN, ATF7, C2CD3, MKLN1, RPL13, GNA14, CD44, PHEX, RPA2, TSN, RTN4, MRC2, ARHGEF12, LAMA1, STRBP, GFRA1, NBAS, SORCS1, PDE4B, POMT1, CCT3, PSD3, FBXO7, KIRREL3, NRIP1, PDE3B, TIMMDC1, NVL, THSD4, SERPINB5, VIL1, ARAP1, SLC71A1, CIP2A, ACTR1A, PLXDC2, EXOC6, PTPN4, SH3BP2, NUP205, SULF1, TATDN3, ALDH1A2, ATP8B4, DCAF6, AP2A2, ASPH, CNOT1, UBA2, PSMD5, PPP2R3B, BICD2, ABHD2, SPECC1, DMXL2, KRT17, RBM42, PTPN12, SPI1, ARHGAP26, CELSR1, DYNC2I1, LCOR, ESPL1, BGN, ZC3H3, CPSF3, FRMD4A, DYM
Column: Table_2.XLSX-gastric-symbol
Caption: into different types such as exonic, intronic, intergenic, intragenic, sense overlapping, and antisense circRNAs (**Supplementary Table 2**)  Click here for additional data file

Genes (18): ADAM9, RNF111, USF1, COP1, HSPG2, SPPL3, OMA1, ITGA8, TPX2, HERC2, AHI1, KPNA6, ARL8B, MLLT10, PSEN2, KPNB1, STIL, DEF6
Column: Table_2.XLSX-breast-Gene_symbol
Caption: into different types such as exonic, intronic, intergenic, intragenic, sense overlapping, and antisense circRNAs (**Supplementary Table 2**)  Click here for additional data file

Paper: PMC8149909 (part 4 of 5)
